Paper: PMC11741970
Gene lists read by software from the paper's tables and supplementary files (Rummagene). Names were converted to human gene symbols, whatever the organism studied; row order is not kept.

Column: 12672_2025_1796_MOESM2_ESM.xlsx-Table_S1-Unnamed_1
Genes (79): ELK1 PPARG TET1 MITF SMAD4 SMC1A SRF AR MAX CBX3 JUND ETS2 SIN3A RXRA RAD21 ESR1 HNF4A MECOM CEBPB EGR1 FOXA2 VDR EOMES JUN TAF3 TFDP1 TAL1 E2F1 TCF7L2 TEAD4 CDK9 CLOCK SP1 MYC MED1 ZNF143 KLF3 SOX9 VEZF1 ZNF83 POLR2A ZBTB33 PPARD REPIN1 ZNF217 FOXP1 SPI1 ASCL2 TP63 HOXB13 FOSL1 E2F4 SMARCA4 FOXD2 TP53 EP300 FOXO3 ETV7 CDK8 SMC3 MED12 TFAP2C ZC3H8 ZBTB7B PRDM14 KLF4 CUX1 TCF4 HINFP SMAD2 TRIM28 ETV5 ATF3 KLF5 KMT2B YAP1 CTCF NIPBL CDX2

Column: 12672_2025_1796_MOESM2_ESM.xlsx-Table_S2-Unnamed_2
Genes (80): VEZF1 KLF3 SMC1A ZNF83 MECOM TCF4 AR TRIM28 ELK1 FOSL1 HNF4A TFAP2C CLOCK MITF JUN SOX9 MED12 NIPBL JUND TFDP1 EP300 PRDM14 CEBPB ETV5 SMARCA4 ZBTB7B EGR1 KMT2B FOXD2 CTCF YAP1 FOXP1 MED1 CDX2 CUX1 FOXA2 ZNF143 ETV7 E2F4 ZBTB33 SPI1 TAF3 ETS2 POLR2A SRF ESR1 CDK8 ASCL2 SMAD4 TP63 RAD21 PPARG KLF4 SP1 ZNF217 TAL1 ATF3 ANXA2 HOXB13 VDR MAX CDK9 PPARD RXRA TET1 SMC3 FOXO3 CBX3 TEAD4 MYC EOMES ZC3H8 E2F1 SMAD2 SIN3A KLF5 REPIN1 TCF7L2 TP53 HINFP
